Paper: PMC3728357
Gene lists read by software from the paper's tables and supplementary files (Rummagene). Names were converted to human gene symbols, whatever the organism studied; row order is not kept.

Column: pone.0070096.s003.xlsx-Sheet1-Table_S2_Downregulated_differentially_expressed_genes_induced_by_SRC-2_shRNA_FC_1_5_q-value_0
Caption: genes (194 downregulated and 189 upregulated) were differentially expressed in the SRC-2 KD cells (**Tables S2**)  Downregulated differentially expressed genes induced by SRC-2 shRNA. FC ≥1.5, q-value = 0.(XLSX)  Click here for additional data file
Genes (166): ABCF2 ACSS2 ACTG2 ADA AGPAT2 AGTRAP AKR1B10 ALDOC ANAPC1 ANKFY1 ANTXR1 APOE ARHGEF19 ASS1 BCL11B BCL2 BGN BHLHE40 BRWD1 C19orf12 CA12 CARD10 CAV1 CCDC6 CCDC92 CCN5 CD36 CDV3 CHD5 CHN1 CLDN1 CNN2 COL5A1 CRABP1 CRISPLD2 CTSH CYP4F22 DCUN1D3 DLX1 DUSP5 EFCAB14 EFHD2 EFNB3 EGR1 ENTREP3 EPHB6 ETV5 EXOG FAM171A1 FBLN1 FCMR FHL2 FILIP1L FSCN1 G6PD GAMT GJA1 GNS GSTM1 HSPB8 IER3 IFI27 IGFBP5 IL27RA INKA1 IRF9 IRX3 ITM2C KCNG1 KIF5C KLK5 KPNA6 KRT1 KRT17 KRT5 KRT86 KRTDAP LGALS7 LIPA LITAF LUZP1 MACROH2A2 MAD2L2 MAP3K20 MCM7 MED24 MGP MRPL10 MT1A MT1F MT1X MT2A MYADM MYB NAV2 NBL1 NCS1 NDEL1 NFIA NPM3 NRAS NSMF NUPR1 NXN ODC1 PADI3 PANX2 PARP8 PDE9A PDLIM7 PFKFB3 PHGDH PHLDB1 PIK3R2 PLEKHA4 PLEKHO1 PLSCR3 PMEPA1 POGLUT1 PTMS PYGL RAB7B RAI14 RBBP8 RBPMS2 RIMS4 RTKN S100A8 S100A9 SALL2 SBK1 SCARB1 SEPTIN3 SH3KBP1 SHB SLC30A3 SLC31A2 SLC66A2 SLC71A2 SLC7A5 SLC7A8 SMARCD3 SNX3 SOX9 SPG21 STOM STX16 STX6 SUN2 SYT17 TAGLN TBC1D14 TM4SF1 TOMM34 TP63 TSPAN5 TSPO TUBA4A TUBB6 UBE2Q2 UBL3 UGT1A6 VANGL2 YIF1B ZBTB46 ZFP36L1

Column: pone.0070096.s004.xlsx-Sheet1-Table_S3_Upregulated_differentially_expressed_genes_induced_by_SRC-2_shRNA_FC_1_5_q-value_0
Caption: and 189 upregulated were differentially expressed in the SRC-2 KD cells (Tables S2 and **S3**)  Upregulated differentially expressed genes induced by SRC-2 shRNA. FC ≥1.5, q-value = 0.(XLSX)  Click here for additional data file
Genes (166): ABCA1 ABCC2 ABLIM1 ADIRF ADM AKR1C2 AKR1C3 AMTN ANXA8 ANXA8L1 ARHGEF4 ARMCX1 ARMCX2 ASB9 ASCL1 ASCL2 ATP2A3 ATP6V0A4 ATP6V1B1 ATXN1 BAG3 BCAS1 BCAS3 BCO1 C19orf33 C9orf152 CA2 CA5B CALCR CAPN9 CAPS CAST CCPG1 CD58 CDH18 CDH26 CDK6 CEACAM6 CERS2 CLDN23 CLIC3 CMBL COL17A1 COL3A1 COXFA4L3 CRAT CREB3L2 CSRP2 CTSV CUEDC1 CXCR4 DIPK2A ENTPD8 ERP27 FAM217B FAM50A FGF13 FHIP2A FLRT3 FOLR1 FXYD4 GDPD3 GLA GNE GPD1L GPR37 GRB14 HEY2 HLA-DRA HLA-DRB1 HLA-DRB3 HLA-DRB5 ID2 IFITM1 IFITM3 IGDCC3 IGFBP2 INHBB KIFAP3 KLF4 KLK11 KLK12 KLK6 KLK8 KRT13 KRT6A KRT6C KRT9 LACTB LAMB3 LARGE1 LGALS3 LRP11 LYN LYPD3 MAFB MAL2 MALL MAP2 MAPRE2 MATN3 MB MID2 MUC20 MUCL1 NR2F2 NT5C2 NTSR1 NUCB2 OLFML3 OPN3 OXTR PAPSS2 PHACTR3 PIGA PKIA PKP1 PLA2G10 PLLP PODXL PPARG PPP1R3D PPP2R5A PRODH PRR15L PTHLH RET RETREG1 RGS22 RIN2 RNASET2 RND3 RPRM S100P SCIN SCNN1A SDCBP SEMA3C SERPINA5 SH3RF2 SLC12A2 SLC24A3 SLC2A10 SLC6A14 SLC9A2 SOX11 SOX2 SPRR3 SPTLC3 STARD10 STXBP5 SULF1 SUSD2 SYTL4 TBX2 TENT5A TENT5C TFF3 TFPI TNFRSF19 TPK1 UPK2 UPK3B VGF ZNF296 ZNF467

Column: pone.0070096.s006.xlsx-Sheet1-Table_S5_Upregulated_differentially_expressed_genes_induced_by_cAMP_FC_1_5_q-value_0
Caption: 210 differentially expressed genes (68 downregulated and 142 upregulated) (Figure 1C), (Tables S4 and **S5**)  Upregulated differentially expressed genes induced by cAMP. FC ≥1.5, q-value = 0.(XLSX)  Click here for additional data file
Genes (122): ACACB ADA ADM AKR1C2 ALDH3B1 ASNS AVPI1 BASP1 BCAS1 BMERB1 C9orf152 CASP9 CBS CCN5 CD320 CD55 CEMIP CGA CHPF CKMT1A CKMT1B CLDN7 CNPY2 CPE CRELD2 CTH CTSL CXCR4 CYP24A1 DCLK1 DDIT4 DIO2 DUSP16 DUSP4 EEIG2 ELAPOR1 ETS2 EVA1C FKBP11 FNDC3A G6PC3 GAB2 GAL GDF15 GEM GLRX GNG4 GPT2 HOPX HYAL1 HYAL3 IARS1 IER3 IFRD1 INHA IRS2 ISG20 ITGB5 ITPR1 KRT81 LSM10 LXN MAP7 MGAT4A MOCOS MSMB MSX1 MTARC1 MTHFD2 MVD MYDGF NAV2 NOMO1 NUCB2 NUPR1 PCK2 PCP4 PDIA5 PIM3 PISD PLOD3 PMP22 PPM1E PRCP PRDX4 RASD1 RET RHPN2 RPS6KA2 RPS7 S100P SAT1 SEMA3B SERPINE2 SFXN1 SGK1 SH3PXD2B SLC16A3 SLC25A13 SLC25A18 SLC3A2 SLC7A2 SLC7A5 SMCO4 SMOX SNAP25 SPDEF STC2 SVIL TENT5A TESC TFF1 TFF3 TFPI TM4SF1 TMEM147 TMEM268 TMPRSS3 TSKU UNC93B1 WARS1 WIPF1

Column: pone.0070096.s007.xlsx-Sheet1-Table_S6_Overlapping_downregulated_differentially_expressed_genes_induced_by_SRC-2_shRNA_and_cAMP_FC_1_3_q-value_0
Caption: decreased and 45 genes showed increased expression after SRC-2 KD and activation of PKA (**Tables S6**)  Overlapping downregulated differentially expressed genes induced by SRC-2 shRNA and cAMP. FC ≥1.3, q-value = 0.(XLSX)  Click here for additional data file
Genes (67): ACTA2 ACTG2 AKR1B10 APCDD1 ARHGEF19 BCL11B CA12 CACNB3 CAV1 CHD5 COL4A6 CRISPLD2 CTDSPL CTSH EGR1 EPHA4 FAM171A1 FBN2 FZD2 GJA1 HOMER3 HOXC13 IFI27 INKA1 IRF9 KCNH3 KLK5 KRT1 KRT16 KRT23 KRT5 KRTDAP LGALS7 LMO4 MGP MXD4 NXN PALLD PDE9A PFKFB3 PLSCR3 RAB7B RASSF2 S100A8 S100A9 SBK1 SCD5 SFN SLC22A23 SLC31A2 SLC66A2 SLC7A8 SMARCD3 SPSB1 STAT4 SULF2 SUN2 TAGLN TEAD2 TMPRSS2 TOX2 TSPAN5 TUBB6 UGT1A6 VANGL2 VASH1 ZBTB46

Column: pone.0070096.s005.xlsx-Sheet1-Table_S4_Downregulated_differentially_expressed_genes_induced_by_cAMP_FC_1_5_q-value_0
Caption: cAMP-treated cells showed 210 differentially expressed genes (68 downregulated and 142 upregulated) (Figure 1C), (**Tables S4**)  Downregulated differentially expressed genes induced by cAMP. FC ≥1.5, q-value = 0.(XLSX)  Click here for additional data file
Genes (64): ACTA2 ADCY1 AKR1B10 ANKRD1 ANXA2 ARHGEF19 ARL4A BCL11B BNIPL CALML5 CAMK2N1 CAPS CAV1 CCN2 CNTNAP2 EGR1 ENC1 EPHA4 FBXO32 FGD3 FOXC1 GLIPR2 GPER1 HES2 HOXC13 IGFBP3 KCNK12 KLK12 KLK5 KLK6 KRT1 KRT23 KRT5 KRTDAP LANCL2 LMO4 LYPD1 MAFB MALL MAOB MXD4 NAT1 NDRG2 PALLD PARD6B PBX3 PDLIM1 PIK3R1 PPL PRICKLE1 RAB7B S100A8 S100A9 SCD5 SFN SULF2 TAGLN TAX1BP3 TCHHL1 TMEM64 TMPRSS2 TNS3 TOX2 UGT1A6

Column: pone.0070096.s008.xlsx-Sheet1-Table_S7_Upregulated_overlapping_differentially_expressed_genes_induced_by_SRC-2_shRNA_and_cAMP_FC_1_3_q-value_0
Caption: genes showed increased expression after SRC-2 KD and activation of PKA (Tables S6 and **S7**)  Upregulated overlapping differentially expressed genes induced by SRC-2 shRNA and cAMP. FC ≥1.3, q-value = 0.(XLSX)  Click here for additional data file
Genes (44): ADM AKR1C2 BCAS1 C9orf152 CD55 CEACAM6 CREB3L2 CTSL CXCR4 DAB2 DIPK2A ELAPOR1 FXYD4 GCA GDPD3 HACL1 IGFBP2 MICA MSLN MSMO1 MTARC1 MUCL1 MXD1 NUCB2 OPN3 PAM PCP4 PIGA PMP22 RET RNASET2 RND3 S100P SEMA3C SLC16A3 SPDEF SPTSSA TENT5A TENT5C TESC TFF3 TFPI TMED3 VGF
